Source: Rummagene, which extracts columns of genes from supplementary tables. Genes are given as human symbols even where the study used another organism, and not in the table's order.

Genes (10): ADAD1, ADAMTS5, CACNA1I, GHSR, HNRNPU, IQGAP1, LSM14A, PTPRO, RPL13, ZNF638
Column: oncotarget-08-113858.nxml--Gene_Symbol
Caption: both wild-type and substrate-trapping DC mutant PTPROt was IQ motif containing GTPase activating protein **1**  PTPROt interacting partners identified by co-immunoprecipitation and mass spectrometry1PTPROADAD1CACNA1IGHSRHNRNPUZNF638ADAMTS5RPL13IQGAP1LSM14A

Paper: PMC5768369
